Source: Rummagene, which extracts columns of genes from supplementary tables. Genes are given as human symbols even where the study used another organism, and not in the table's order.

Genes (30): GSN, ITIH4, SERPING1, AHSG, SERPINC1, GOLM1, SERPINA3, TF, SERPINA1, FGG, FN1, CEACAM5, ACTG1, GC, VTN, TTR, A2M, APOE, CP, ACTA1, ITIH2, CLU, ACTB, ORM1, APOB, APOH, FGB, APOA2, FGA, APOA1
Column: mmc1.pdf-1-Gene_name

Genes (29): UBC, TIMP1, PLG, HSP90AA1, RPS27A, PLTP, HLA-A, NHERF1, PFN1, CEACAM1, ACTG2, POTEE, PEBP1, MARCKS, B2M, YWHAZ, ANXA2, LYZ, POTEJ, UBB, UBA52, ACTA2, ACTC1, ICAM1, HLA-C, POTEF, POTEI, CFL1, APOD
Column: mmc1.pdf-1-Unnamed_0

Genes (29): FKBP1A, YWHAQ, BASP1, HSPE1, APOL1, CALM3, TGFBI, CFL2, TUBA1B, HNRNPCL1, HLA-B, TUBA1C, HNRNPC, LGALS3BP, YWHAE, TUBA1A, CD44, CEACAM8, YWHAB, SERPINF2, SFN, HSPE1-MOB4, YWHAG, S100A6, HNRNPCL2, YWHAH, MYL6, LGALS3, EZR
Column: mmc1.pdf-1-Unnamed_1

Genes (1374): GIPC1, KRT27, KLKB1, PRRT1, ZSCAN18, LRRC25, MFF, GGA2, NME2, RBMXL3, GLIPR2, ADAP2, KRT35, MBP, PRR15L, TVP23C, ZNF785, C4BPA, ARHGAP28, RAB8A, CDK5RAP3, YWHAZ, PLGLB2, WDR72, PPA1, NSFL1C, CDK16, NME1-NME2, CFAP61, WHRN, POGLUT3, FCAR, TJP2, LUM, HMGB3, MLST8, ZNF148, H2AC4, BAIAP2, SAMD1, SERPINA6, MED17, SNX1, MYL6B, PGK1, NUCB1, ACSL6, SH3BGRL3, H2AC7, SOX5, MARCO, GINS3, GRM5, MCAM, ZNF480, FANCA, PPBP, LAMP1, ENO1, RAB30, FOS, FDPS, CFD, FAU, KRT18, H2BC5, REG4, A2M, CALR, SPOUT1, YBX2, ORMDL2, TMOD3, OCLN, MUC3B, ITGB4, PI16, MARCKSL1, KRT8, C1RL, RPLP2, BAIAP2L1, ACSM2B, PFN1, ACTC1, MMRN1, DRGX, MIF, NLGN2, NELFE, ARF3, SLC26A4, IGSF23, KRT37, RAB3A, TRAPPC3L, CSDE1, HDAC7, MCM2, LIN7A, C7, AATF, CARMIL1, PGLYRP2, CDKN2A, RAB1B, MYO15B, CPVL, SSBP1, POT1, G2E3, LGALS3BP, GLCCI1, MMADHC, ZNF207, HNRNPA2B1, NHERF1, PLA2G4C, ZNF641, IQGAP2, SCFD1, H2AC12, RASEF, DNAJC7, ANXA4, APOA4, DEFA5, KLHL10, KRT6A, CHGA, BBS1, CEACAM3, VPS37B, H2AC14, CEACAM6, TUBB8, TMSB4X, NACA, SYNM, FKBP1A, HFE, DMTF1, ARHGAP24, FSTL1, CFAP96, NCKAP5L, STAC, PRAP1, SORBS2, ZFP2, FAM204A, SUPT6H, CLTB, VSIG1, RFC2, ITIH4, HLA-B, SRM, PSMG2, HSPE1-MOB4, ZNF43, CNOT3, CFB, VAPA, MYO1E, NHSL1, COPS6, CHMP1A, KANSL2, MCC, HLA-A, TUBA1C, KIAA0753, MYCBP, GRB7, UBB, LSR, ZGLP1, GC, SULF2, SERPINA7, CP, ZHX3, HDLBP, PCBP1, ST3GAL3, NLRP7, ODF2L, SERPINA4, PRMT1, C3, RTN4, ARSA, IST1, ORM2, SYTL2, CHFR, ZNF419, H2AC21, BOLA2, SDCBP2, LYRM4, ADD2, FABP1, KRT10, EPS8L2, SELENOO, FABP5, TNNC2, TNXB, SUN3, TGFBI, CEP76, HPX, CCDC184, IFNGR1, GZMB, LIMA1, HINT1, BASP1, KIR2DL3, MOSMO, SERPINB1, SYN3, TJP1, MET, KRT38, RUNX1T1, TXNL4A, TMEM213, CA7, METTL25B, NDRG1, SLC9B1, C5, C4B_2, PDLIM1, ASGR2, CD163, CDV3, KRT15, TUBA1B, VTN, COL4A3, CUBN, RNF167, CLTA, COL6A3, SCRN3, FCGR3A, ZC3HC1, LDHB, MFSD8, LMNB1, APOC1, CNPY2, ZNF382, HSP90AA1, C8B, LRG1, PAPOLA, KIR2DL2, SLC25A16, UBE2L3, HMGN5, TUBB4A, VXN, CXXC4, TIMM8A, SLFN13, GHR, TGOLN2, NEBL, ETV5, PLTP, NME4, ZNF669, C1orf116, PDGFA, KARS1, EXOC5, KIR3DL3, CRACR2B, HHLA2, HBD, FUBP1, SLC38A10, WIPF2, ICAM1, TUBB3, CDKN1C, CTNS, S100A14, PF4, HNRNPCL3, FKBP6, TACC1, C6orf52, TARBP2, H2AC11, GJC1, RRP7A, KRT32, H2AZ2, AMBP, EIF2S2, TIMM13, CALHM5, CSPP1, ACTG1, MDFI, EHBP1, GGT1, RPS19, ACTA1, UBQLN1, TOLLIP, POLG, HSPA2, CFHR1, ZBTB45, ATG9A, APCS, CYP46A1, IL18BP, ANP32A, KNG1, CREM, PRKCZ, DEK, AGR3, REPS2, TBL1X, FGG, HSPB1, H2BC12L, ACTN4, PXDN, VIRMA, SLC39A11, H2AC1, AHSG, MMP14, ZNF506, TVP23C-CDRT4, DENND5A, PPARGC1A, ALKBH7, A1BG, CAPNS1, RPS3, LSAMP, APOC2, HNRNPA1L2, KRT6B, SOD3, ZNF483, ACTBL2, MCM3, H2AC6, KLK6, GDF15, SH2B1, COLEC11, IKZF2, CAPN13, SPPL3, TIMP2, OBP2B, SARNP, TAF5L, NEU4, HBA1, CTSB, GNAS, B2M, BNIP3, EEF1G, ATG12, RAP1B, PSMB2, HMGCLL1, HOXC13, MYL6, RIOK3, PEBP1, LDHA, GFER, SUMO2, ACACA, DYNLRB2, AHNAK, KRT222, MIEF1, HLF, CD14, ACTB, GPLD1, SNX16, IGLL5, PKLR, H2BC13, C6orf136, MAP2K2, TNFRSF9, NBL1, PUM2, TF, PPP6R3, DSG2, BDP1, VCAN, SHARPIN, SCGB2A1, TMC5, NCALD, CLTC, MST1, MSN, ZC3H12A, ZNF233, SYT1, RANBP3, JPT1, ARF1, PTPRK, RFC1, APOC4, KCNK10, MROH2A, HSPA1B, NKAPD1, FAM81B, SHBG, CDH5, MEOX1, CCNYL1, RFK, SAA2-SAA4, LAT, ITIH3, PEX5, MLPH, ARHGEF1, STAT6, TCF4, CLDN12, CFHR3, NUP54, SDF4, CDH1, KAT14, YWHAB, SET, H2BC14, PRG4, IFFO1, S100A9, RETREG2, CSTB, CEACAM8, RAB8B, TPM2, LASP1, CCL3L1, ERAP2, SF1, RPL26L1, DEAF1, ADIPOQ, PTPN23, CARD14, ENO2, DMC1, ANKRD54, SALL2, FOXP2, ELP3, MYO5B, ZNF277, H1-1, TXNDC8, PTCD2, CAPN5, PSMC5, H2BC18, ANXA13, KRT20, CEACAM21, CST3, LOXHD1, PTBP3, CFHR2, SMAD3, CTDSPL, MAST4, SAA1, ISCU, TUBB, PDCD6, C4A, SFN, GAGE10, CRTC3, ZNF660, LBP, RPS25, H2AC18, SETSIP, SEC14L2, ACAA2, ARPP21, LOX, KRT25, TAGLN2, AGT, TMEM59, XRN1, DDR2, USP32, ZNF90, H2AC25, DENND4C, UBA52, ZFPM1, MAPT, YIF1A, PTHLH, SPARC, GOLGA6L2, ATRN, HNRNPC, CHRM3, RPL26, KRT24, GYPA, SMAD4, APOF, TSLIG1, ADAMTS9, PLXNB2, RNF212B, LTF, CTNND1, CHMP4B, NR1H3, MVD, PSMD4, KRT26, HDGF, IGF1, CLEC2A, RBP4, DNTTIP1, TSPAN9, CCDC126, REPS1, HBG1, MAP4, APOL1, NME1, BNC2, NUP35, KHDC1, RBMXL2, ZNF16, GLI4, COL5A1, GRB2, PCDHB3, MIOS, PRPH, RAB5C, CNOT7, NPW, STX16, RPL29, CAPG, H2AZ1, NASP, ALDOA, LYPLA1, FCGR3B, CNDP2, HNRNPH3, RASSF3, PFDN2, NUP58, ARHGAP23, LYZ, HSP90AB1, USHBP1, MUC3A, SLC4A3, KIR2DL1, SERPINF1, EPRS1, LARP4, CSAD, CPB2, LRRC7, SNAP23, NDUFA3, ATP6V1G1, CSAG1, TSSK6, MYDGF, SCN2A, CTNNB1, EIF1, HLA-F, WDR48, PDP2, NRL, RDX, NFE2L2, DST, HARS2, UMODL1, PCDH1, USP14, ICAM2, KRT33B, TWSG1, CASP9, TRIM37, KLHL21, PKM, OTUD7B, COG5, C4orf33, PSTK, ALDH1A2, SERPINA5, STMN1, CFI, RGPD5, WDR18, EMP3, ALB, RPS18, CACNB4, RASL10A, KRT14, HCLS1, GOLM1, PTPRJ, PABPN1, MCM7, CD33, EPS8, LGALS1, THY1, PRPF40A, BNIP3L, AZGP1, MUC1, COL1A1, INTS9, L1CAM, SAMD13, ZFPL1, NTRK3, UBC, ICAM3, PTAR1, ARLN, TUBB4B, LRRD1, EIF1B, HBE1, STX1B, CEBPG, NR1H2, DLG2, NFE2L1, MYCBP2, H2AC20, GGT7, KIF2A, PPFIA1, ZNF569, RRBP1, EEF1A2, SAP30, RAB39B, XAF1, LIPE, PLEC, SAV1, H2BC3, D2HGDH, PDIA3, HNRNPD, ARSI, EFNB2, NCOR1, H1-3, DTNA, ZNF74, GPC3, REG1A, SHF, EEF1B2, KCNE3, IGFBP1, SOD1, PLEKHA5, AKIP1, YBX1, IL4R, MFSD6, TUBA1A, ENC1, INKA1, ZNF845, C6, CAMP, ITIH2, SRGAP2B, PZP, PROS1, UNC13C, SDC1, CCDC14, VMO1, FBLN1, MKNK2, GM2A, PIK3C2B, CLIP1, PLCB3, LMNA, SPARCL1, MARCKS, NPLOC4, CD44, ENO3, SNTB1, MRPL54, VIM, APOB, EDN3, TPPP3, NUCLEOLIN, CAP1, RNF40, BOLA2B, GSTP1, IGL, HRG, CBX8, PRR15, KRT2, TREM2, STX5, NR0B1, TMEM62, RPS13, HBB, SERPINF2, CFH, SLC16A7, FGA, FOSL1, POTEE, PDE6B, ZNF516, EWSR1, ZSCAN23, TXNRD2, CADM1, SCRN2, SERBP1, TMEM126B, H2BC17, ABCC3, ZNF593, HSPA8, RNASET2, ADAMTS1, FDFT1, HNRNPCL4, COG6, RPL27, MDM2, NDRG2, KRT28, PSMB6, CCHCR1, RAB4B, GPN1, PSMD8, PGPEP1, EPS15, ITGA6, LEMD2, ANKRD6, SLC9A5, C1QC, CIMAP1B, KRAS, CRIP1, RPL13, IGFBP5, TECR, KRT17, ZNF415, GSN, GAGE6, IVD, HPR, RASA2, LDLR, KRT36, SLC22A14, PRDX2, BMP1, C1R, ANKIB1, PF4V1, KRT13, SEBOX, SPEF2, ASNSD1, NIN, TEX35, C1S, H1-4, LIN7C, RPL31, PAK3, TECRL, MRPL48, HNRNPA1, TNS3, RAB4A, DGKH, HSPA5, BRWD1, PRDX1, TMEM179, H1-2, F11, RAB11A, FETUB, TPI1, FECH, UNK, LAMTOR5, DTWD1, MTRF1L, MPP2, LAPTM4A, C9orf153, BCL2L2, TESPA1, PLG, CAST, HLA-E, CTTN, APOM, POTEJ, RNF41, RAB31, RANBP2, EVL, JCHAIN, NEDD8-MDP1, GNB1L, TUBB2A, DAG1, FBLIM1, TACSTD2, MNX1, HNRNPU, TPM3, HYDIN, LAIR1, SYNDIG1L, TAX1BP3, MAP2K4, F12, PKP2, CDK17, RETREG1, SPTAN1, ADGRG1, EFNB1, KRT31, SLC9A1, KMT2E, PDCD5, LGALS9, C11orf58, CRP, TUBB2B, SNRPD2, MUC13, NAB1, RASA1, ITIH1, RPS6KA1, SLC25A39, TIMP1, COL1A2, NR4A1, TRPC1, SAA4, DUSP10, EPB41L2, PYM1, HEBP2, CD99L2, URM1, KRT9, TPD52, H2BC9, TEX2, NUP62, PPP1R13L, PAK2, AVIL, CFAP126, FTL, PHLDB3, VPS13A, AGR2, VGLL2, PON1, FARP2, MIF4GD, YWHAH, RBM12B, CHMP4C, NEGR1, S100A8, CALML3, HNRNPK, HNRNPCL2, SPP1, KRT1, ANXA5, RPL22, APOA1, DYNLRB1, PCOLCE, BBS4, TRAP1, C17orf107, CORO1B, EPB41L1, HSF4, FLNA, RNASE4, ADAM9, FMOD, CFL2, PPIA, SIRPB1, GLRX, MPHOSPH9, CC2D1A, FOXN4, LIN7B, EEF1D, CCDC33, YWHAE, BSCL2, LAMP2, RAD23A, APOC3, RAB10, H2BC26, CDH13, ANAPC15, H2BC15, TTR, MATR3, PGK2, SRC, MLF2, SNX29, TVP23B, LAIR2, DHRS2, PIK3R1, ANXA2, ANPEP, POLR2M, AHCYL2, S100A6, PCBD1, ACTN1, ACTA2, CABP4, ZNF438, TXN, SELENOP, AGAP3, CREBBP, ZNF649, TPM1, PCF11, PROSER3, RAB1A, TMPO, H2AJ, ARHGAP25, G3BP1, MYH14, ZNF511-PRAP1, WDR81, ZNF738, GTSF1, F2, IGFBP7, KRT16, CLVS1, NPM1, SNRPD3, CSTPP1, CALM3, KNL1, NDUFAB1, DIP2B, GAGE5, MFGE8, H2BC1, ATOX1, HOXA9, CFC1B, SPG11, FSD2, SERPINA3, TBC1D1, CDCA2, EPHB1, BOC, GMPR2, RAB3B, KASH5, HP, CBARP, IGFBP3, NOS1AP, SUB1, SERPINC1, VPS26A, TAF1B, ABI3BP, PPP3CA, INPPL1, UBE2D3, BSG, PAK4, CEACAM1, PAK1, RPL35, DMBT1, PDE4DIP, UBE3D, APOD, HNRNPAB, ACAP1, RAB43, RABL2B, RHOQ, FBXW5, COL9A2, MT3, ATP8B3, HMGB2, BCAP31, EEF1A1, IGFBP6, GPX3, COL6A1, H2AX, MFAP5, CYGB, CFHR4, RPS27A, TPK1, RINT1, PXN, C8G, BNIP2, CBL, LPAR2, RPS28, RAB3C, CD2AP, MDFIC, LIMCH1, PPP4R1, MYO9B, ZNF875, NRAS, HSPA1L, MDH1, ARHGAP17, ACTR3C, TNRC6A, POTEI, ZEB2, ACTN3, CLU, RAB35, HSPE1, HOXB3, G3BP2, AK2, CCDC66, SSC5D, ZNHIT2, VAPB, MGP, ZNF791, AMDHD2, FASTKD4, TIE1, H2BC12, PARN, PTGDS, RARRES2, RPL6, SPATA19, GPR107, CLSTN1, PRRG2, FTH1, LRTM2, NFU1, ARHGDIA, KRT6C, MORN2, PDLIM5, DEFA3, NSL1, KRT19, ARHGEF2, LYVE1, CALM1, APOE, CDC37, TM7SF2, HBG2, NACC1, HSD3B2, RBBP8, AKAP7, SIRPA, VIL1, PIBF1, C2, RASSF7, DLG1, APOH, H1-6, SREBF1, SPATS1, TRAPPC13, YWHAQ, SEMA6D, HSD11B1L, F13B, AFP, NPY1R, ERGIC1, SLC12A2, PKP3, SLC22A23, LOXL2, ACTN2, IGFALS, AQP12B, S100A5, EPCAM, SAMSN1, LOC102724971, MAN2C1, RNH1, JPH4, CENPT, RAB12, CDK5RAP2, PLAUR, ARHGAP33, RASL11B, STX7, RESF1, OSBPL9, RCN1, ZNF134, MYCBPAP, LCAT, H2BC11, RPS14, C12orf43, HIGD1A, AFM, CSK, CLBA1, EIF4A1, RBMXL1, RCN3, GAPDH, PIP4K2A, P2RX4, BUD23, SELP, RBM11, BKGD, PIN4, PIK3IP1, SMTN, AANAT, ZNF551, F9, FN1, CX3CR1, RAB37, TNFAIP2, ZYX, GTF2IRD2, DEFA1, EIF3E, LCP1, REG1B, TAPBPL, FLNB, AFDN, INPP5J, ERICH6, PCYOX1, PHACTR1, FADS1, RAB3D, PIK3C3, ATP1B1, SLC38A9, NEDD8, MYH9, H1-5, STPG4, VCAM1, ZNF395, ECM1, POTEF, NMT1, FGB, NCR1, POSTN, LPA, IGFBP2, RBMX, TBCA, BTD, GPI, ST13, RAD23B, RND3, KMT5B, HLA-C, RAB11B, YWHAG, SMR3B, SPTBN1, DBI, BTBD9, APOA2, HNRNPF, PSMD9, TPM4, HSPA6, CFL1, LGALS3, CALM2, FAM86B1, HNRNPCL1, PRDM2, BAZ2A, H2BC21, SLC7A6, SERPING1, KLK12, S100P, SERPIND1, EIF4E1B, SERPINA1, HSPA1A, MTA2, WDR90, DDHD2, SLC39A10, PROCR, CD5L, MAP1B, COMMD7, KIR2DS2, VNN1, TFPI, CLDN18, FBLN2, SULT1A1, DENND2B, GIGYF2, COL18A1, PARK7, SUMO4, HBZ, RPS21, GTF2IRD2B, CEACAM5, CIMIP6, ITPKC, C9, YBX3, ERBB3, VASP, TRIM72, ORM1, ANK3, BST1, RAB14, OTUD7A, CWC25, DNAJB1, SUMO3, STIP1, CNTD1, EIF3G, LITAF, SRPK2, ACP1, IKBKB, VPS51, RPS24, ZNF655, SAA2, KHSRP, TMEM106B, CLEC3B, PRSS1, ASB18, EZR, KDM2B, S100A11, LGALS4, TFRC, PTPRH, WDR7, RANBP1, MRTFB, KRT77, H4C1, MEI1, SELL, BRD4, DYNC1LI2, HAP1, ACTG2, SH3BGRL, ADAM8, C4B, LOC102723407, PRKCSH, HBA2, NPTN, C14orf93, LXN, HLA-G, CSNK2A2
Column: mmc2.xlsx-Supplenmentary_Table2-Supplementray_Table_2_Normalized_proteins_of_ascites-derived_exosomes_from_4_patients_Related_to_Figure_2

Genes (142): APOL1, SELL, SERPINC1, ANXA2, YWHAG, TUBA1A, HNRNPCL3, ICAM2, APOA2, UBC, TGFBI, LYZ, ECM1, ACTA2, A2M, YWHAE, FCGR3B, SAA2-SAA4, APOC3, HNRNPC, PFN1, SERPINA4, LGALS3BP, SERPINA1, POTEE, CST3, APOD, F2, FGB, VTN, SELENOP, SERPINF2, SFN, CLU, PLTP, AHSG, APOE, AMBP, LYVE1, HSPE1, AZGP1, PTGDS, HNRNPCL2, ACTG2, FBLN1, KNG1, TUBA1C, HNRNPCL1, S100A6, CEACAM5, ZNF511-PRAP1, HSPE1-MOB4, SERPINA7, CP, B2M, EZR, SAA4, LUM, APOM, BASP1, PON1, MYL6, ACTC1, AGT, PLG, FGA, FN1, POTEJ, CFL2, ITIH1, UBB, GC, SERPINA3, HSP90AA1, FSTL1, RBP4, POTEF, A1BG, AFM, LGALS3, PI16, APOC1, HLA-B, F13B, APOB, PRAP1, PGLYRP2, LRG1, HPX, LCAT, ITIH4, PCOLCE, MARCKS, GSN, TF, YWHAB, HNRNPCL4, YWHAZ, ORM2, TUBA1B, HLA-A, CALM3, UBA52, FGG, ACTB, CEACAM8, POTEI, CDH5, POSTN, RPS27A, PEBP1, NHERF1, FKBP1A, YWHAH, APOC2, SERPIND1, TNXB, CEACAM1, SERPING1, HRG, HLA-C, ICAM1, SERPINA6, CLEC3B, CD44, ACTA1, TIMP1, CFL1, IGFBP6, APOA1, ACTG1, APOH, TTR, ORM1, YWHAQ, GOLM1, PRG4, SERPINF1, SERPINA5, FCGR3A, ITIH2, APOA4
Column: mmc4.xlsx-Supplementary_Table4-Table_4_146_ubiquitous_normalized_proteins_detected_in_exosomes_from_patient_ascites_Related_to_Figure_2

Paper: PMC11731617
